Paper: PMC11134877 (part 1 of 3)
Source: Rummagene, which extracts columns of genes from supplementary tables. Genes are given as human symbols even where the study used another organism, and not in the table's order.

Column: mmc2.xls-list1-Gene_Symbol
Genes (998): A4GALT, AADAT, ABAT, ABCA3, ABCA9, ABCC9, ABHD2, ACACB, ACIN1, ACKR1, ACKR4, ACOT7, ACSL1, ACTG2, ACTN1, ACVR1, ADAM12, ADAM22, ADAMDEC1, ADAMTS1, ADAMTS16, ADAMTS8, ADAMTSL4, ADD3, ADGRG1, ADGRL3, ADH1B, AFMID, AGTR2, AHNAK, AHNAK2, AIF1, AKAP6, AKR1B10, AKR1B15, AKR1C1, AKR1C3, AKR1D1, AKR7A3, ALDH18A1, ALDOB, AMACR, AMOT, ANGPTL1, ANGPTL2, ANKRD29, ANO10, ANXA1, ANXA13, AOC3, AP1S3, AP3M2, APH1B, APLF, APOA2, APOH, APOL1, APOL2, AQP8, ARG2, ARHGAP21, ARID3A, ARID5A, ARL4A, ARPC1B, ARRDC5, ASAP1, ASB2, ASCL1, ASPN, ASXL3, ATF3, ATG4D, ATIC, ATL2, ATOH1, ATP13A4, ATP1B1, ATP2B4, ATP6V1D, ATP7B, AURKB, BAG2, BAG3, BAK1, BAMBI, BCAS1, BCHE, BCL3, BCL6, BCO1, BDKRB1, BEND4, BEND7, BET1, BEX2, BEX4, BEX5, BLID, BMP2K, BMP4, BMP5, BMP6, BOC, C12orf76, C17orf78, C19orf33, C1QA, C1QB, C1orf54, C2CD2L, C5AR1, C6orf52, C7, CA8, CACNA1C, CACNA1D, CACNA1H, CACNB2, CACYBP, CALD1, CAMK2G, CAP2, CAPN9, CARD6, CARHSP1, CASQ2, CASZ1, CBR1, CCDC146, CCDC198, CCDC24, CCDC34, CCDC8, CCDC80, CCL2, CCL28, CCNG2, CCNJL, CCS, CCT8, CD163L1, CD209, CD40, CD44, CD55, CDC42SE2, CDH18, CDK4, CDKL2, CDKN1C, CDON, CEACAM20, CEL, CELF3, CEP170B, CEP97, CEPT1, CES1, CES4A, CFD, CFL2, CFTR, CHCHD10, CHGA, CHN1, CHP1, CHRDL1, CHRM2, CILK1, CKMT1A, CKMT1B, CKS2, CLC, CLCA1, CLDN1, CLDN15, CLIP1, CLP1, CMPK1, CNN1, CNTFR, CNTN1, CNTNAP2, COL21A1, COL27A1, COL2A1, CPA3, CPM, CRACDL, CREB3, CRISPLD2, CRMP1, CRY1, CRYBA2, CSF1R, CSMD3, CSRNP1, CSRP1, CSTF1, CTPS1, CTSG, CTSV, CXCL8, CYB5R3, CYBRD1, CYCS, CYP1B1, CYP2U1, CYP2W1, CYP3A4, CYP3A5, CYP3A7, CYP4F11, CYSTM1, DACH1, DBP, DCAF4, DCC, DCLK1, DDR2, DDX11, DDX5, DEFA5, DEFA6, DENND11, DENND2D, DES, DGKG, DIO3, DIPK1A, DIPK1B, DIXDC1, DLL1, DLL4, DMAC1, DMD, DMKN, DMPK, DNAJB5, DPT, DPY19L4, DPYSL3, DSTN, DTL, DUOX2, DUOXA2, DUSP12, DUSP15, DUSP5, ECM2, EDN3, EDNRB, EEF1B2, EFHD2, EGF, EGR1, EGR2, EGR3, EIF3E, EIF3L, EIF4E3, EMID1, EMP1, ENC1, ENPP5, ENTREP1, EPAS1, EPB41L3, EPB41L4A, EPDR1, EPHA2, EPHB3, ERP27, ERRFI1, ETF1, ETFDH, ETNK2, ETV1, EVI2A, F10, FABP3, FAH, FAM107B, FAM20A, FAM25A, FAP, FARSA, FASTKD2, FAXC, FBL, FBN2, FBXO17, FBXO32, FCER2, FCGBP, FCGR2C, FDCSP, FER1L6, FERMT2, FGA, FGB, FGF7, FGFR3, FGG, FHIT, FHL1, FHL2, FILIP1, FLNA, FLNC, FLRT3, FMN1, FMOD, FOSB, FOSL1, FOSL2, FOXN3, FOXP4, FPR3, FRZB, FTL, FUBP1, FUT3, FUT6, FXYD3, G6PC1, GABARAPL1, GADD45B, GAL3ST1, GALC, GALNT14, GALNT17, GALR2, GAMT, GAS2L1, GCC2, GCNT1, GCNT3, GCSH, GDF15, GDPD5, GFOD1, GFPT2, GFRA2, GGA2, GGH, GGN, GIPC3, GLMP, GLYAT, GMPR, GNA14, GNAZ, GNG4, GNG7, GOT1, GPC3, GPC6, GPNMB, GREM1, GREM2, GRN, GSDMB, GSKIP, GSN, GSR, GSTO2, GUCY1A1, H1-2, H1-5, H2AC11, H2AC16, H2AC18, H2AC19, H2AC8, H2BC11, H2BC13, H2BC14, H2BC18, H2BC21, H2BC3, H2BC5, H4C4, HABP2, HACD1, HACD3, HAL, HAND1, HAVCR1, HBEGF, HDAC4, HECW2, HEPACAM2, HEXB, HHIP, HIF3A, HJURP, HLA-DPA1, HLA-F, HMCN2, HMGCS2, HNRNPC, HOXA5, HPGD, HPN, HPSE2, HSP90B1, HSPA2, HSPA4L, HSPB6, HSPB8, HSPD1, HTR2B, HTR4, IDH3A, IDI1, IDO1, IER3, IFI27L2, IFIT1, IGF2BP1, IGF2BP3, IGFALS, IGFBP3, IGFBP4, IGSF10, IL1B, IL40, IL4R, IL6, INPP1, INPP5J, IP6K2, IRF1, IRS1, ISG20, ISX, ISYNA1, ITGA5, ITGA6, ITGA8, ITGA9, ITGB4, ITIH5, ITLN1, ITLN2, ITM2A, JAML, JCHAIN, JMY, KANK4, KCND3, KCNH2, KCNIP4, KCNJ8, KCNMA1, KCNMB1, KCNMB2, KCNN3, KCNQ4, KDM6B, KEL, KIAA0040, KIF12, KIF13A, KIF15, KIF22, KLF6, KLF9, KLHL13, KLHL2, KLHL5, KLK1, KLK12, KREMEN1, KRT20, LAP3, LCMT1, LCN2, LCT, LEMD2, LGI2, LGR5, LHFPL6, LIMS2, LMNA, LMOD1, LPIN1, LPP, LRATD1, LRRC17, LRRC31, LRRC66, LRRC8B, LRRN1, LTA4H, LTBP1, LYN, LYRM1, LYSMD4, LYZ, MACROD1, MAGED1, MAGED2, MAGED4, MAGED4B, MAGEH1, MAMDC4, MAP2K4, MAP3K20, MAP3K8, MAPK14, MARCKSL1, MASP1, MCL1, ME2, MEDAG, MEP1B, METAP1, MFAP2, MFSD1, MFSD2A, MFSD6, MGAM, MGP, MICA, MICAL2, MMP19, MN1, MNT, MOCOS, MORN5, MPEG1, MPPE1, MPZL2, MRPL18, MRPS27, MRPS28, MS4A10, MS4A18, MS4A2, MSLN, MSRB3, MT1F, MT1G, MT1H, MVB12B, MXD1, MXRA7, MXRA8, MYADM, MYCN, MYH10, MYH11, MYL3, MYL9, MYLK, MYO1E, MYO1G, MYOF, NAALADL1, NAMPT, NAV2, NBEA, NCS1, NDNF, NELL1, NELL2, NEUROD1, NEXN, NFASC, NFATC1, NFKBIA, NGEF, NGRN, NHLRC3, NIBAN1, NIPSNAP3A, NKD1, NLRC5, NMU, NNMT, NONO, NPAS2, NPL, NPY, NR1D1, NR4A1, NR4A2, NR4A3, NRCAM, NRK, NRP2, NRXN3, NSG1, NT5DC2, NTM, NTSR1, NUP205, NUP43, OGT, OLFM3, OLFM4, OPN3, OPTN, OSMR, OSTC, P2RX1, P2RY14, P2RY6, P3H2, PADI2, PAH, PALLD, PAPLN, PARP12, PARP9, PARVA, PCBD1, PCDH18, PCK1, PCNA, PCP4L1, PCSK7, PCYOX1L, PDCD2L, PDE1B, PDE3B, PDE4B, PDE6G, PDK4, PDLIM3, PDLIM7, PDZRN4, PELI1, PER1, PER3, PFKFB3, PFKP, PGAP2, PGAP4, PGM5, PHGDH, PHLDB2, PIGR, PIGZ, PIK3R6, PIM1, PINLYP, PITX1, PJA1, PKDCC, PLA2G2A, PLAAT3, PLAAT4, PLAUR, PLCG1, PLEC, PLEKHA6, PLIN4, PLN, PLPP2, PLPPR4, PLS1, PLXNB3, PNKD, PNOC, PODN, POFUT3, POLE2, POLR2D, POPDC1, POPDC2, PPARGC1B, PPAT, PPM1A, PPM1B, PPP1R12A, PPP1R12B, PPP1R14A, PPP1R15A, PPP1R3B, PPP6R1, PPT1, PRDM1, PRDX4, PRELP, PRKD1, PRR3, PRR5L, PRRX1, PRSS2, PSD3, PSMB5, PSMG1, PTCH1, PTGDR, PTGDS, PTGFRN, PTGIS, PTGS1, PTGS2, PTH1R, PTHLH, PTPN13, PTPRR, PTPRU, PTRHD1, PUS7, PVR, PWWP3B, PYGM, PYROXD1, RAB23, RAB27B, RAB30, RAB3D, RAB42, RADX, RAP1GAP, RASGEF1B, RASSF3, RBM24, RBP4, RBPMS, RBPMS2, RCAN1, RCHY1, REG1A, REG1B, REG3A, REG4, REN, REP15, REPS2, RERG, RFLNA, RFX3, RGL1, RGMA, RGS1, RGS4, RGS5, RGS9, RHOB, RIIAD1, RILP, RIN2, RNASET2, RND1, RNPEPL1, ROBO2, RPL13, RPL26, RPL29, RPL7A, RPS19, RPS6KA5, RRAGD, RRP1, RSPO1, RTKN, S100A2, S100A3, S100A4, S100G, SACK1D, SALL1, SALL4, SAMD4A, SAMD9L, SAMSN1, SBNO2, SCAMP5, SCGN, SCN7A, SCTR, SCUBE2, SDR16C5, SECTM1, SELE, SEMA5A, SEPSECS, SERPINA4, SERPINB1, SERPINE1, SERPINF1, SERTAD1, SERTAD4, SFMBT1, SFRP2, SFRP4, SGCA, SGIP1, SGK1, SGMS2, SGSM1, SH3D19, SH3RF3, SIK1, SKA3, SKP2, SLC14A2, SLC18A2, SLC1A5, SLC25A23, SLC25A25, SLC25A34, SLC25A4, SLC26A2, SLC29A3, SLC2A1, SLC2A12, SLC2A4, SLC2A5, SLC2A8, SLC30A4, SLC34A2, SLC35C1, SLC38A11, SLC38A5, SLC39A7, SLC39A8, SLC40A1, SLC5A1, SLC5A4, SLC75A1, SLC7A10, SLC7A8, SLC8A2, SLCO3A1, SLIT2, SLITRK4, SLITRK6, SLMAP, SLPI, SMOC2, SMYD1, SMYD4, SNAI2, SNAP23, SNRPA, SNRPD1, SNRPN, SOD2, SORBS1, SP100, SPACA3, SPDEF, SPEG, SPIN4, SQLE, SRF, SRSF2, SRSF5, ST20-MTHFS, ST6GAL1, ST6GALNAC3, ST8SIA1, STARD10, STEAP4, STIM1, STK17B, STK38L, STXBP3, STYXL1, SUPT3H, SUSD1, SUSD3, SUSD6, SV2B, SVIL, SYNDIG1, SYNM, SYNPO, SYNPO2, SYT13, SYT17, TACR2, TAF7, TAGLN, TAP1, TAP2, TBL1X, TBX4, TCTN2, TFEB, TFF3, TGFB1I1, TGIF2, THBS1, THBS4, THG1L, THRAP3, THRB, TIMM13, TINAGL1, TIPARP, TLCD1, TLE1, TLN1, TLR3, TM7SF2, TMEM106A, TMEM134, TMEM141, TMEM163, TMEM38B, TMEM39A, TMEM47, TMEM71, TMEM86B, TMEM88, TMEM97, TMOD1, TMPO, TMSB15A, TMT1A, TNC, TNFAIP3, TNFAIP6, TNFRSF12A, TNFSF13B, TNIK, TNXB, TOM1L2, TOMM22, TPD52L1, TPH1, TPM1, TPM2, TPSAB1, TPSB2, TRANK1, TRAPPC6A, TREM1, TRIB1, TRIM24, TRIM32, TRIM36, TRIM66, TRPS1, TSKU, TSPAN2, TSPAN6, TTR, TTYH2, TTYH3, TXNIP, TXNL4B, TYMS, UBE2C, UBR5, UCK2, UGCG, UGGT2, UGT1A1, UNC5B, UQCC2, USP54, UTS2, VCAN, VDR, VNN1, VPS11, VPS13D, VPS72, VSIG2, VSIR, VWF, WDR3, WDR77, WHRN, XPO1, YARS2, YBX2, ZBTB24, ZC3H12A, ZDHHC14, ZDHHC15, ZER1, ZFP36, ZMYM3, ZNF154, ZNF189, ZNF454, ZNF536, ZNF608, ZNF626, ZNF667, ZNF704, ZNF738, ZNF780A, ZNF852, ZNF875, ZSCAN2, ZZEF1

Column: mmc2.xls-list2-Gene_Symbol
Genes (1347): A2M, A4GALT, AADAT, ABCA8, ABCC1, ABCC9, ABCG5, ABHD12, ABHD2, ABTB1, ACACB, ACAT1, ACHE, ACKR1, ACKR3, ACKR4, ACOT1, ACOT7, ACSL1, ACSS1, ACSS2, ACTA2, ACTG2, ACTN1, ACVR1C, ADAM12, ADAM19, ADAM22, ADAMDEC1, ADAMTS1, ADAMTS14, ADAMTS16, ADAMTS2, ADAMTS4, ADAMTS8, ADCY5, ADCYAP1R1, ADD3, ADGRD1, ADGRG1, ADGRL2, ADGRL3, ADH1B, ADTRP, AEBP1, AFMID, AFP, AGT, AGXT2, AHNAK, AHNAK2, AHSG, AIF1, AIG1, AK1, AK4, AKAP12, AKAP6, AKR1B10, AKR1B15, AKR1C1, AKR1C3, AKR1D1, AKR7A3, ALB, ALDH18A1, ALDOB, ALOX5AP, ALPI, AMACR, AMDHD1, AMHR2, ANGPTL1, ANGPTL2, ANKRD29, ANKRD36, ANO10, ANXA1, ANXA13, ANXA9, AOC3, APELA, APH1B, APOA2, APOBEC3A, APOH, APOL1, APOL2, APOL6, AQP1, AQP8, ARG2, ARHGAP15, ARHGAP24, ARHGAP44, ARHGEF25, ARID3A, ARID5A, ARL14, ARL15, ARPC1B, ARRDC5, ARSD, ARSL, AS3MT, ASB2, ASIC2, ASPN, ASTN2, ASXL3, ATF3, ATF7IP2, ATG4D, ATL3, ATOH1, ATP13A2, ATP1A2, ATP1B1, ATP2B4, ATP7B, ATP8A1, AURKB, B4GALNT3, BAG2, BAG3, BAK1, BAMBI, BCL2L15, BCL3, BCO1, BCOR, BDKRB1, BEND4, BEND7, BET1, BEX2, BEX4, BEX5, BHLHE41, BLID, BMAL1, BMERB1, BMP2K, BMP4, BMP5, BMP6, BOC, BRINP1, BRINP3, BTBD7, BTC, C17orf78, C19orf33, C1QA, C1R, C1S, C1orf54, C2, C3, C3orf70, C5AR1, C6, C6orf52, C7, CA7, CACHD1, CACNA1C, CACNA1D, CACNA1G, CACNA1H, CACNB2, CACNG7, CALB2, CALD1, CAMK2G, CAMTA2, CAP2, CAPN3, CAPN6, CARD10, CARD6, CASP1, CASQ2, CASZ1, CAVIN1, CAVIN3, CBR1, CBR3, CCDC107, CCDC169, CCDC198, CCDC24, CCDC34, CCDC8, CCDC80, CCL2, CCL28, CCNG2, CCNJL, CCR4, CCT8, CD163L1, CD209, CD40, CD44, CD55, CD84, CDC23, CDC42EP3, CDC42SE2, CDCA5, CDH18, CDH9, CDHR1, CDK4, CDKN1C, CDON, CEACAM19, CEACAM20, CEACAM6, CEBPA, CEL, CELF3, CENPV, CEP112, CEP72, CEP97, CEPT1, CERS4, CES1, CES4A, CFAP221, CFD, CFDP1, CFH, CFL2, CFTR, CHCHD10, CHCHD3, CHGA, CHN1, CHP1, CHRDL1, CHRM2, CHST9, CIB2, CILK1, CIMAP3, CKMT1A, CKMT1B, CKS2, CLC, CLCN1, CLDN1, CLDN15, CLDN18, CLIP1, CLMP, CLRN1, CLSPN, CNKSR1, CNN1, CNN2, CNTFR, CNTN1, CNTNAP1, CNTNAP2, CNTNAP3, CNTNAP3B, COBLL1, COL12A1, COL15A1, COL18A1, COL1A1, COL21A1, COL24A1, COL27A1, COL2A1, COL4A2, COL6A5, COMT, COPZ2, COX5A, COX7A1, CPA3, CPVL, CPXM2, CR1, CR2, CRABP2, CREB3, CRISPLD2, CRY1, CRYAB, CRYBA2, CSF2RB, CSRNP1, CSRP1, CTNNA3, CTPS1, CTSA, CTSG, CTSV, CTSZ, CUEDC1, CUL7, CXCL8, CYBRD1, CYP1B1, CYP2U1, CYP2W1, CYP3A4, CYP3A7, CYP4F11, CYSRT1, CYSTM1, DACH1, DBP, DCAKD, DCC, DCLK1, DCUN1D5, DDR2, DDX11, DEFA5, DEFA6, DENND11, DES, DGKG, DHCR7, DIO3, DIXDC1, DKK3, DLL1, DLL4, DMD, DMKN, DMPK, DNAJB5, DNALI1, DOK2, DPF3, DPP10, DPT, DPYSL3, DQX1, DRC11, DSTN, DTL, DUOX2, DUSP15, DUSP16, EDN3, EDNRB, EEF1B2, EEPD1, EFEMP1, EFHD2, EGF, EGR3, EIF3E, EIF3M, EIF4E3, ELN, EMID1, EMP1, ENAH, ENC1, ENGASE, ENOSF1, ENPP5, ENTREP1, EOGT, EPAS1, EPB41L3, EPB41L4A, EPHA2, EPHB3, EREG, ERP27, ERRFI1, ETF1, ETFDH, ETNK2, ETV1, ETV6, EXT1, F10, FABP3, FAH, FAM107B, FAM20A, FAM241A, FAM25A, FAP, FAXC, FBL, FBN2, FBXO17, FBXO27, FBXO32, FCER2, FCGR2A, FCGR2C, FER1L6, FERMT2, FGA, FGB, FGFR3, FGFR4, FGG, FGGY, FH, FHIT, FHL1, FHL2, FHL5, FILIP1, FILIP1L, FLNA, FLNC, FLRT3, FMN1, FMNL1, FN1, FN3K, FNDC1, FNTA, FOSL1, FOXA1, FOXF2, FOXP4, FRMD3, FRMD6, FSCN1, FTCD, FUBP1, FUT3, FUT6, FXYD3, FZD3, G6PC1, GABARAPL1, GABRB2, GADD45B, GALC, GALNT10, GALNT14, GALNT17, GALR2, GAS2L1, GAS2L3, GBP1, GBP2, GBP3, GBP4, GCNT3, GCSH, GDF15, GDPD5, GEM, GFOD1, GFPT2, GFRA2, GGH, GGN, GIPC3, GJA1, GJB2, GLA, GLB1L, GLIPR1, GLIPR2, GLRX, GLYAT, GLYCTK, GMPR, GNA14, GNAZ, GNG4, GNPDA1, GOT1, GPC3, GPC6, GPM6A, GPNMB, GPR157, GPR173, GREM1, GREM2, GRIA2, GSDMB, GSKIP, GSN, GSR, GSTA1, GSTA2, GSTM3, GTF2A1L, GTF2H2, GTF2H2C_2, GUCY1A1, GYG2, H2AC16, H2AC8, H2BC13, H2BC18, H2BC3, HABP2, HACD1, HACD3, HADH, HADHA, HAL, HAND1, HAVCR1, HBEGF, HDAC4, HEXB, HHIP, HIBCH, HIC2, HIF3A, HIVEP3, HLA-B, HLA-DPA1, HLA-F, HMCN1, HMCN2, HNF1A, HOXA10, HOXA3, HOXA5, HOXA6, HOXA7, HOXB2, HOXB9, HOXD3, HOXD4, HPN, HPS4, HPSE2, HSD11B2, HSD17B14, HSP90B1, HSPA2, HSPA4L, HSPB1, HSPB6, HSPB8, HSPD1, HSPG2, HTR2B, HTR3A, IER3, IFI27, IFIT1, IFITM2, IGF2BP1, IGF2BP3, IGFALS, IGFBP3, IGFBP4, IGFBP6, IGFBP7, IGLL5, IGSF10, IGSF9B, IKZF4, IL13RA1, IL18RAP, IL1B, IL1R1, IL32, IL33, IL3RA, IL40, IL4R, IL6, IL6R, INMT, INPP1, INPP5J, IP6K2, IQCJ, IQGAP2, IRAG1, IRAK2, IRF1, IRS1, ISG20, ISX, ISYNA1, ITGA3, ITGA5, ITGA8, ITGB3, ITGB4, ITIH5, ITLN2, ITM2A, ITPR1, JAML, JCHAIN, KAT2B, KAZN, KCNAB1, KCNAB2, KCND3, KCNH2, KCNIP1, KCNIP4, KCNJ8, KCNMA1, KCNMB1, KCNN3, KCNQ4, KCTD10, KDM5C, KDM6B, KEL, KIAA0040, KIAA0930, KIAA1671, KIF12, KIF15, KIF1C, KLF11, KLF4, KLF9, KLHL13, KLHL2, KLHL5, KLK1, KLK12, KREMEN1, KRT20, LAGE3, LAMA2, LAMB2, LAP3, LAPTM4B, LBH, LCMT1, LCN12, LCN2, LCT, LDAH, LDHA, LDHB, LDLR, LEMD2, LGALS2, LGALS9, LGALS9B, LGALS9C, LGI2, LGR5, LHFPL6, LIFR, LIMS2, LMNA, LMO3, LMOD1, LOX, LPIN1, LPP, LRATD1, LRATD2, LRIG1, LRP10, LRRC17, LRRC31, LRRC4B, LRRK2, LRRN1, LRRN3, LTA4H, LTBP1, LYN, LYPD8, LYZ, MAB21L2, MAD2L1, MAGED2, MAGED4, MAGED4B, MAGEH1, MAMDC2, MAMDC4, MANEA, MAP3K20, MAP3K5, MAP3K8, MAPK4, MARCKSL1, MASP1, MATN2, MCAM, MCL1, ME2, MED12L, MEDAG, MELTF, MEP1B, MFAP2, MFAP5, MFSD1, MFSD12, MFSD2A, MFSD6, MGA, MGAM, MGAT4B, MGLL, MGP, MGST3, MICA, MICAL2, MINPP1, MLXIP, MMP12, MMP19, MN1, MORN4, MORN5, MPZL2, MPZL3, MRAP2, MRPL17, MRPL18, MRPL23, MRPS27, MS4A10, MS4A18, MS4A2, MSLN, MSRB3, MST1, MT1E, MT1F, MT1H, MTHFS, MTSS1, MUC1, MVB12B, MVP, MX1, MXD1, MXRA7, MXRA8, MYADM, MYBPHL, MYC, MYCN, MYH11, MYH9, MYL3, MYL9, MYLK, MYO1C, MYO1G, MYO3A, MYOCD, MYOF, MYOM3, MYRF, NAALADL1, NACC2, NAMPT, NAV2, NBEA, NCALD, NCR3LG1, NCS1, NDNF, NDST3, NELL1, NELL2, NEU1, NEUROD1, NEXN, NFASC, NFKBIA, NGEF, NHLRC3, NIBAN1, NKAIN4, NKD1, NKG7, NLRC5, NMU, NNMT, NOL4L, NOP58, NPAS2, NPY, NR1D1, NR1D2, NR1I3, NR3C2, NR4A1, NR4A2, NR4A3, NRCAM, NRK, NRP2, NRXN3, NSG1, NSRP1, NT5DC2, NT5E, NTM, NTRK2, NTSR1, NUP160, NUP43, NUPR1, NYNRIN, OAF, OGT, OLFM3, OLFM4, OLFML2B, OPN3, OSMR, P2RX1, P2RY14, P2RY6, P3H2, PADI2, PAH, PALLD, PALM2AKAP2, PALMD, PAPLN, PARP12, PARP3, PARP9, PARVA, PCBD1, PCDH7, PCK1, PCNA, PCP4L1, PCSK7, PCYOX1L, PCYT1A, PDCD2L, PDE1B, PDE3B, PDE4B, PDE5A, PDE6G, PDE7B, PDE9A, PDGFRL, PDK4, PDLIM3, PDLIM7, PDZRN4, PELI1, PER1, PER3, PFKFB3, PFKP, PGAP2, PGAP4, PGM5, PHGDH, PHLDA3, PHLDB2, PIGM, PIGR, PIGZ, PIK3R6, PIM1, PINLYP, PIP5K1C, PJA1, PKDCC, PKIG, PKMYT1, PLA1A, PLA2G2A, PLA2G7, PLAAT3, PLAAT4, PLAG1, PLAGL2, PLAUR, PLB1, PLCB1, PLCG1, PLCG2, PLEK, PLEKHB1, PLEKHF1, PLEKHO1, PLIN4, PLPP2, PLPPR4, PLS1, PLTP, PLXNB3, PLXNC1, PMP22, PNKD, PNMA3, PNPLA6, PODN, POFUT1, POFUT3, POLE2, POPDC1, POPDC2, PPARGC1A, PPARGC1B, PPAT, PPIC, PPIL1, PPP1R12A, PPP1R12B, PPP1R14A, PPP1R3B, PPP2R2B, PPP4R2, PRDM1, PRDM11, PRDX4, PRELP, PRKAR1B, PRKCQ, PRKD1, PRND, PRNP, PRR16, PRR5L, PRRX1, PRSS2, PRSS50, PRXL2B, PRXL2C, PSD3, PSMB9, PSME2, PTCH1, PTCH2, PTGDS, PTGER4, PTGFRN, PTGIS, PTGS1, PTGS2, PTH1R, PTHLH, PTMS, PTPN13, PTPN21, PTPRD, PTPRR, PTPRU, PTRHD1, PVR, PWWP3B, PXDC1, PYGB, PYGM, PYROXD1, PYY, RAB23, RAB27B, RAB30, RAB3D, RAD54B, RADX, RAP1GAP, RAP2B, RARRES2, RASSF2, RASSF3, RBM24, RBP4, RBPMS, RBPMS2, RCAN1, RCAN2, RCBTB1, REC8, REEP1, REG1A, REG1B, REG3A, RELB, REN, REP15, RERG, RFLNA, RFX3, RGL1, RGMA, RGPD2, RGS16, RGS20, RGS4, RGS5, RGS9, RHBG, RHOQ, RIBC2, RIIAD1, RILP, RIN2, RINT1, RNASET2, RNF150, RNF213, RNF224, RNPEPL1, ROBO2, ROR2, RORA, RPL13, RPL17, RPL26, RPS19, RPS26, RRAGD, RRAS, RSPO1, RTKN, RUNDC3B, RUNX1, RWDD3, S100A3, S100A4, S100A6, S100G, SACK1D, SACM1L, SALL1, SALL4, SAMD4A, SAMD9L, SAP130, SART3, SATB2, SBNO2, SCD5, SCGN, SCIN, SCN7A, SCPEP1, SCRG1, SCRN2, SCTR, SCUBE2, SDR16C5, SEC61B, SECTM1, SERPINA4, SERPINB1, SERPINE1, SERPINF1, SERPING1, SERTAD4, SESN3, SETD7, SFRP2, SFRP4, SFXN2, SFXN5, SGCA, SGIP1, SGK1, SGMS2, SGSM1, SH2B3, SH3BGRL3, SH3D19, SH3RF3, SHANK2, SHISA3, SHKBP1, SHTN1, SKP2, SLC14A2, SLC16A1, SLC16A13, SLC18A1, SLC1A3, SLC1A5, SLC22A3, SLC25A20, SLC25A23, SLC25A24, SLC25A34, SLC25A4, SLC26A11, SLC26A2, SLC27A4, SLC29A3, SLC2A1, SLC2A12, SLC2A4, SLC2A8, SLC30A4, SLC34A2, SLC35C1, SLC37A1, SLC38A11, SLC38A5, SLC39A7, SLC40A1, SLC41A2, SLC51A, SLC52A1, SLC5A1, SLC5A4, SLC60A2, SLC67A1, SLC7A10, SLC7A4, SLC7A8, SLC8A2, SLCO3A1, SLIT2, SLITRK4, SLITRK6, SLMAP, SLPI, SMAD6, SMO, SMOC2, SMYD1, SNAI2, SNAP23, SNCA, SNCG, SNRPA, SNRPD1, SNRPN, SNX16, SOAT2, SOD2, SORBS1, SOX5, SP100, SP140, SP140L, SPACA3, SPDEF, SPEF2, SPEG, SPIN2A, SPIN2B, SPIRE2, SPSB1, SRPX, SRSF2, SSPN, ST13, ST20-MTHFS, ST6GAL1, ST6GALNAC3, STARD10, STEAP4, STIM1, STK17B, STK38L, STXBP3, SULF1, SULT1C3, SULT1C4, SULT1E1, SUPT3H, SV2B, SVIL, SVOPL, SYN2, SYNDIG1, SYNM, SYNPO2, SYT17, TAB3, TACR2, TAGLN, TAP1, TAP2, TBCA, TBX4, TCIRG1, TES, TESC, TFEB, TFEC, TGFB1I1, TGFB2, TGFBR1, TGIF2, THBS1, THBS2, THBS4, THG1L, THOC3, THRAP3, THRB, TIMM13, TINAGL1, TIPARP, TLCD1, TLL1, TLN1, TLN2, TLR3, TM7SF2, TMCC3, TMEM106A, TMEM141, TMEM163, TMEM255A, TMEM38B, TMEM47, TMEM60, TMEM74B, TMEM86B, TMEM88, TMEM97, TMOD1, TNC, TNFAIP2, TNFAIP3, TNFAIP6, TNFRSF12A, TNFRSF1A, TNFSF13B, TNIK, TNS3, TNXB, TOM1L2, TOMM22, TOR1AIP1, TP53I3, TPD52L1, TPH1, TPM1, TPM2, TPM4, TPSAB1, TPSB2, TRABD2A, TRAK1, TRANK1, TRAPPC2L, TRAPPC6A, TRIB1, TRIM24, TRIM32, TRIM36, TRIM59, TRIM69, TRPV3, TSKU, TSPAN11, TSPAN2, TSPAN6, TSPO, TTC7A, TTR, TTYH2, TUBB6, TVP23B, TXNL4B, TXNRD1, TYMS, TYRP1, UAP1L1, UBA7, UBAC1, UBE2C, UCK2, UGGT2, UGT1A1, UGT8, UNC5B, UPK3A, USP35, USP54, VAMP1, VAMP5, VASP, VCAN, VCL, VDR, VNN1, VOPP1, VWA5B1, WDR1, WDR27, WDR36, WFDC1, WHRN, WIPF3, XPO1, XRCC2, XYLB, YBX2, ZBTB20, ZBTB26, ZC3H12A, ZDHHC14, ZEB1, ZEB2, ZER1, ZFP62, ZFPM2, ZG16, ZIK1, ZNF154, ZNF189, ZNF253, ZNF260, ZNF280B, ZNF322, ZNF354C, ZNF454, ZNF461, ZNF469, ZNF502, ZNF577, ZNF607, ZNF608, ZNF662, ZNF667, ZNF676, ZNF704, ZNF711, ZNF737, ZNF738, ZNF766, ZNF780A, ZNF852, ZNF880, ZNFX1, ZNRF1, ZZEF1, ZZZ3

Column: mmc2.xls-list3-Gene_Symbol
Genes (1521): A4GALT, AADAT, AAMP, AASDHPPT, ABAT, ABCA1, ABCA8, ABCA9, ABCC9, ABCG2, ABCG5, ABHD2, ACACB, ACAP1, ACD, ACKR1, ACKR4, ACOT13, ACOT2, ACOT7, ACSL1, ACSL5, ACTN1, ACVR1, ADAM12, ADAM22, ADAMTS14, ADAMTS16, ADAT2, ADCY2, ADGRA3, ADGRB2, ADGRE5, ADGRG1, ADGRL2, ADGRL3, ADH1B, ADK, ADPRH, ADSL, ADTRP, AGMO, AGRN, AGT, AHNAK, AHNAK2, AK4, AKR1B10, AKR1B15, AKR1C3, AKR1D1, AKR7A3, AKR7L, ALDH18A1, ALDH1A3, ALDOB, ALG11, ALOX5AP, ALPI, AMACR, ANGPTL1, ANKRD22, ANKRD36, ANKRD50, ANO10, ANXA1, ANXA8, AOC3, AP1S3, AP3M2, APBB1IP, APLF, APOA2, APOBEC3A, APOH, APOL1, APOL2, APOL6, AQP1, ARG2, ARHGAP11B, ARHGAP4, ARHGDIB, ARHGEF10L, ARHGEF40, ARID3A, ARL15, ARLN, ARPC1B, ARRDC4, ARRDC5, AS3MT, ASB2, ASCL1, ASPN, ASTN2, ASXL3, ATF7IP2, ATG4D, ATL3, ATOH1, ATP1B1, ATP2A3, ATP5F1C, ATP5MC2, ATP6V0A2, ATP6V1D, ATP6V1G2, ATP7B, ATPSCKMT, ATXN7, AURKB, AVIL, B3GALNT2, BACE2, BAG2, BAG3, BAK1, BAMBI, BBS10, BBS2, BCAS1, BCL2A1, BCL2L1, BCL2L15, BCL3, BCL6, BCO1, BCOR, BEND4, BEND7, BEX1, BEX2, BEX4, BEX5, BIRC3, BLK, BMAL1, BMF, BMP2K, BMP4, BMP5, BMX, BNIP2, BRINP1, BRSK2, BTBD9, BTN3A2, BTN3A3, BUB1B, C11orf24, C12orf75, C12orf76, C17orf78, C1R, C1S, C1orf56, C2, C21orf58, C2CD2L, C2CD5, C3, C4orf46, C5AR1, C7, CA12, CA7, CACHD1, CACNA1A, CACNA1C, CACNA1D, CACNA1G, CACNA1H, CACNA2D2, CACNG7, CACYBP, CADM1, CALB2, CALD1, CAMK2G, CAMK4, CAPN9, CARD16, CARD6, CASP1, CASP10, CASQ1, CASQ2, CAVIN1, CAVIN3, CBR1, CBR3, CBX7, CCDC144A, CCDC198, CCDC24, CCDC34, CCDC8, CCDC80, CCL2, CCL20, CCL21, CCL28, CCNA2, CCNB1IP1, CCNG2, CCNJL, CCPG1, CCR1, CCT8, CD163, CD180, CD19, CD22, CD37, CD40, CD44, CD48, CD53, CD55, CD69, CD74, CD79A, CD84, CD96, CDC42EP3, CDC42SE2, CDCA5, CDCA7, CDH13, CDH18, CDHR1, CDK1, CDK2, CDK4, CDK5RAP2, CDK6, CDKL2, CDKN1C, CEACAM20, CEL, CELF3, CENPK, CENPU, CEP170B, CES4A, CFB, CFD, CFDP1, CFH, CHCHD10, CHCHD6, CHGA, CHP1, CHUK, CIB1, CIBAR1, CIITA, CILK1, CKMT1A, CKMT1B, CKS2, CLC, CLCA1, CLDN1, CLDN15, CLIC2, CLIP1, CLK1, CMPK1, CNKSR1, CNN1, CNTFR, CNTNAP2, CNTNAP3B, COL21A1, COL24A1, COL27A1, COL2A1, COL4A2, COQ9, CORO1A, COX5A, COX7A1, CPA3, CPSF6, CPXM2, CR1, CR1L, CR2, CRABP1, CRIP1, CRISPLD2, CRMP1, CRYAB, CRYBA2, CSF2RA, CSF2RB, CSMD3, CSRNP3, CSRP1, CSTF3, CTPS1, CTSG, CTSK, CTSS, CTSV, CTSZ, CUL7, CXCL8, CXCR5, CYBRD1, CYLD, CYP1B1, CYP2W1, CYP3A4, CYP3A5, CYP3A7, CYP4F11, CYSTM1, CYTH1, CYTH4, CYTIP, DACH1, DBP, DCAF16, DCAKD, DCUN1D5, DCX, DDX11, DDX5, DEFA5, DEFA6, DES, DGCR6, DGKD, DHX9, DIABLO, DIAPH3, DIO3, DIPK1B, DLG2, DLL1, DLL4, DLX1, DMAC1, DMKN, DMPK, DNAJB5, DNAJC7, DNALI1, DNMT3A, DOCK8, DOK2, DPP10, DPT, DPY19L4, DRC11, DRP2, DSTN, DTL, DTX1, DTX4, DUOX2, DUOXA2, DUSP15, DUSP5, DYNLT2B, ECM2, EDN3, EDNRB, EEF1A2, EEF1B2, EEFSEC, EEIG1, EEPD1, EFHD2, EFNB3, EFR3A, EGF, EGR3, EIF3E, EIF3M, EIF4E3, ELAVL3, ELAVL4, ELF3, ELOVL2, EMID1, EMP1, ENC1, ENPP5, ENTREP1, EPAS1, EPB41L3, EPHA2, EPHB3, EPHB6, EPN2, ERICH2, ERLIN2, ERP27, ESCO1, ESRP1, ETF1, ETFDH, ETNK2, ETV1, ETV7, EVI2A, EXOSC1, F7, FABP3, FABP4, FADS3, FAM107B, FAM114A2, FAM171A1, FAM171A2, FAM171B, FAM174A, FAM20A, FAM216B, FASTKD2, FBL, FBLIM1, FBN2, FBN3, FBXO17, FBXO32, FBXW5, FCER1G, FCER2, FCGBP, FCGR2B, FCGR2C, FCMR, FCRL1, FER1L6, FGA, FGB, FGD1, FGFR2, FGFR3, FGFR4, FGG, FGL2, FGR, FHL1, FHL2, FHL5, FILIP1, FILIP1L, FLNA, FLRT3, FLYWCH2, FMN1, FMNL1, FMOD, FNDC1, FNDC5, FOXA1, FOXP4, FOXRED2, FTCD, FUBP1, FUT3, FUT6, FXR1, FXYD3, FYB1, FZD3, G6PC1, GABRB3, GADD45B, GAL3ST1, GALC, GALNT10, GALNT14, GALNT17, GALNT5, GALR2, GAMT, GAS2, GAS2L1, GAS2L3, GATA2, GATA4, GBP1, GBP3, GBP4, GCG, GCNT1, GCNT3, GCSH, GDAP1, GDAP1L1, GDE1, GDF15, GDPD5, GEM, GFOD1, GFRA2, GGH, GGN, GGT6, GIMAP1-GIMAP5, GIMAP4, GINS1, GIP, GIPC3, GLIPR1, GLRX, GMDS, GMPR, GNA14, GNG4, GOT1, GPC3, GPC6, GPNMB, GPR153, GPR173, GPR183, GRAP2, GREM1, GREM2, GRIA2, GRK5, GSDMB, GSE1, GSN, GSR, GSTA1, GSTA2, GSTA4, GTF2H2, GTF2H2C_2, GTPBP1, GUCA2B, GYG2, GZMA, GZMK, H1-1, H1-2, H1-5, H2AC11, H2AC14, H2AC15, H2AC16, H2AC18, H2AC19, H2AC21, H2AC8, H2AX, H2BC11, H2BC12, H2BC13, H2BC14, H2BC18, H2BC21, H2BC26, H2BC3, H2BC5, H2BC9, H3C10, H3C11, H3C2, H3C7, HABP2, HACD3, HAND1, HAVCR1, HBB, HBEGF, HCLS1, HDAC4, HDDC2, HELLS, HEPACAM2, HES1, HHAT, HHIP, HIBCH, HIC2, HIF1A, HIF3A, HIPK3, HJURP, HLA-A, HLA-B, HLA-C, HLA-DMA, HLA-E, HLA-F, HLA-G, HMCN2, HMGA1, HMGCS1, HMGCS2, HNRNPC, HNRNPF, HOXA10, HOXA3, HOXA5, HOXA6, HOXA7, HOXB5, HOXB6, HOXB9, HOXD3, HPN, HPSE2, HS6ST3, HSBP1, HSP90B1, HSPA4L, HSPB6, HSPB8, HSPD1, HSPG2, HTATSF1, HTR1D, HTR4, ICA1, ICAM1, IDH3A, IFI27, IGF2BP1, IGF2BP3, IGFALS, IGFBP3, IGFBP4, IGFBP7, IGLL5, IGSF10, IGSF3, IKZF1, IKZF3, IKZF4, IL13RA1, IL15RA, IL18R1, IL18RAP, IL1R1, IL2RA, IL2RB, IL32, IL33, IL40, IL4R, IL6R, IMMP2L, INA, INHBA, INO80E, INPP1, INPP5J, INTS4, IP6K2, IQGAP1, IQGAP2, IRAK2, IRF1, IRF4, IRS1, ISG15, ISG20, ISX, ISYNA1, ITGA3, ITGA5, ITGA6, ITGA7, ITGA8, ITGA9, ITGB3, ITGB3BP, ITGB4, ITIH5, ITLN2, ITPA, ITPK1, ITPR1, ITSN2, JAK1, JCHAIN, KAT2B, KAT8, KBTBD6, KCND3, KCNH5, KCNJ3, KCNJ8, KCNMA1, KCNMB1, KCNMB2, KCNQ5, KHDRBS3, KIAA0040, KIAA0930, KIAA1549, KIAA1958, KIF12, KIF15, KIF1A, KIF20A, KIF22, KIF26B, KIF5C, KIFC1, KLF9, KLHL13, KLHL5, KLK1, KLK12, KNTC1, KRABD1, KREMEN1, KRT20, LAP3, LATS2, LAX1, LCMT1, LCN2, LCP2, LCT, LDAH, LDHA, LDHB, LDLRAD4, LDOC1, LEMD2, LGALS3, LGALS9, LGALS9B, LGALS9C, LGR5, LIFR, LILRB4, LMAN2L, LMNB1, LMOD1, LPP, LPXN, LRATD1, LRATD2, LRP10, LRP2, LRRC17, LRRC31, LRRC4B, LRRC66, LRRC69, LRRN1, LRRN3, LSM7, LSP1, LTA4H, LTBP4, LYN, LYPD8, LYZ, MAB21L1, MACROD1, MAD2L1, MAF1, MAGED1, MAGED2, MAGED4, MAGED4B, MAGEH1, MAMDC4, MANEA, MAP1LC3B, MAP2, MAP2K3, MAP3K11, MAP3K8, MAPK10, MAPT, MARCKSL1, MBOAT2, MCAM, MCL1, MCM2, MCM4, MCTP1, MDP1, ME2, MED28, MEDAG, MEP1B, MEST, METTL6, MFAP2, MFAP5, MFN2, MFNG, MFSD1, MFSD12, MFSD2A, MGA, MGAM, MGAT4B, MGP, MICA, MICAL2, MIF, MILR1, MIS18A, MLF1, MLKL, MLLT3, MMP12, MMP19, MOCOS, MORN4, MPHOSPH9, MPP1, MPP7, MPPE1, MPZL2, MPZL3, MRPL13, MRPL18, MRPS28, MS4A10, MS4A18, MS4A2, MSANTD3-TMEFF1, MSH2, MSH5, MSL3, MSLN, MSRB3, MT1E, MT1F, MT1G, MT1H, MTMR2, MTSS1, MUC3A, MVB12B, MVP, MX1, MXRA8, MYBPHL, MYCN, MYD88, MYH10, MYH11, MYL3, MYLIP, MYO1G, MYO3A, MYOM3, MZT2A, N4BP2, NAALADL1, NAB1, NACC2, NADK2, NAMPT, NAP1L3, NBPF1, NCAM1, NCF1, NCKAP1L, NDNF, NDST3, NDUFAF6, NEFM, NELL1, NELL2, NEUROD1, NEXN, NFASC, NFKBIA, NGEF, NHLRC3, NIBAN1, NKAIN4, NKD1, NKG7, NLRC3, NLRC5, NLRP1, NMI, NMU, NMUR2, NNMT, NOL4L, NOP58, NOS1, NOSTRIN, NOXA1, NPAS2, NPR3, NR1D1, NR1D2, NR3C2, NR4A2, NR4A3, NRXN3, NSG1, NSRP1, NT5DC2, NTNG1, NTSR1, NUP155, NUP205, NUPR1, NUSAP1, NYNRIN, OGT, OLFM3, OLFM4, OPN3, OSMR, OSTC, P2RX1, P2RX5, P2RY14, P2RY6, P4HB, PABPC1L, PADI2, PAFAH1B3, PAH, PAICS, PALLD, PALMD, PAN3, PARM1, PARP12, PARP14, PARP15, PARP3, PARP8, PARP9, PARVA, PARVB, PARVG, PATZ1, PAX5, PBXIP1, PCBD1, PCCA, PCDH10, PCDH11Y, PCDH18, PCDHA9, PCDHB9, PCDHGC3, PCGF2, PCLAF, PCNA, PCNX2, PCP4L1, PCSK7, PCYOX1L, PDCD2L, PDE1B, PDE3B, PDE4B, PDGFD, PDGFRL, PDIK1L, PDK4, PDLIM3, PEG10, PELI1, PER3, PFKP, PFN2, PGAP4, PGLS, PGM5, PHF14, PHF6, PHGDH, PHOX2B, PHYHIPL, PI15, PIGN, PIGR, PIGZ, PIK3AP1, PIK3CD, PIK3R1, PIM2, PIMREG, PINLYP, PIP5K1C, PISD, PITPNC1, PITX1, PJA1, PKDCC, PKIG, PKMYT1, PLA2G2A, PLA2G4C, PLAAT3, PLAAT4, PLAG1, PLAGL2, PLAU, PLAUR, PLCE1, PLCG1, PLCG2, PLEC, PLEK, PLEKHA2, PLEKHA5, PLEKHA6, PLEKHF1, PLEKHH2, PLEKHO1, PLIN4, PLPP2, PLPPR4, PLPPR5, PLTP, PMP22, PMS1, PNKD, PNMA3, PNPLA2, PODN, POFUT3, POLR2J3, PPARGC1A, PPARGC1B, PPFIA2, PPIL1, PPP1R14D, PPP1R18, PPP1R1B, PPP1R3B, PPP1R9A, PPP6R1, PRDM11, PRDX4, PRELP, PRKAR1B, PRKCB, PRKD1, PRKRA, PRND, PRRX1, PRSS2, PRTG, PRXL2C, PSD3, PSMB5, PSMB8, PSMB9, PSME1, PSME2, PSMG1, PTAFR, PTAR1, PTCH1, PTCH2, PTGDR, PTGDS, PTGER4, PTGFRN, PTGS1, PTGS2, PTH1R, PTHLH, PTN, PTPN13, PTPRC, PTPRN2, PTPRR, PTPRU, PTRHD1, PVR, PWWP3B, PXDC1, PYGM, PYHIN1, PYY, RAB23, RAB27B, RAB30, RAB3D, RAB40B, RAC2, RADX, RAMP3, RAP1GAP, RAP1GAP2, RARS2, RASGEF1B, RASGRF2, RASSF2, RASSF3, RASSF5, RBM10, RBP4, RBPMS2, RCAN1, RCHY1, RECQL4, REEP3, REG1A, REG1B, REG3A, RELB, REN, REP15, RFLNA, RFX3, RGL2, RGMA, RGS1, RGS12, RGS13, RGS4, RGS5, RIIAD1, RILP, RIN2, RINT1, RIPOR2, RNASEH2B, RNF170, RNF213, ROBO2, ROR2, RORA, ROS1, RPL13, RPL17, RPL22L1, RPL26, RPS13, RPS19, RPS26, RTN3, RUBCNL, RUNX1, RXYLT1, S100A3, S100A4, S100G, SACK1D, SACM1L, SALL1, SAMD9L, SAMSN1, SART3, SATB2, SBDS, SBNO2, SCAI, SCGN, SCIN, SCN11A, SCN3B, SCN9A, SCTR, SCUBE2, SDHB, SDK2, SEC61B, SECTM1, SEL1L3, SELE, SELL, SEMA3A, SEMA5A, SERPINA4, SERPINB1, SERPINF1, SERPING1, SERTAD1, SERTAD4, SFMBT2, SFPQ, SFRP2, SFRP4, SFXN2, SGCA, SGK1, SGMS2, SGSM1, SH2D1B, SH3BGRL3, SH3BP4, SH3D19, SHFL, SHISA3, SIGLEC11, SIT1, SKA3, SKP2, SLA, SLAMF7, SLBP, SLC12A6, SLC13A2, SLC16A5, SLC16A9, SLC18A2, SLC1A5, SLC22A3, SLC25A20, SLC25A34, SLC25A35, SLC25A4, SLC26A2, SLC27A4, SLC29A3, SLC29A4, SLC2A1, SLC2A10, SLC2A12, SLC2A4, SLC30A4, SLC34A2, SLC35A1, SLC35C1, SLC37A2, SLC38A11, SLC38A5, SLC39A7, SLC40A1, SLC51A, SLC52A1, SLC5A1, SLC5A4, SLC6A6, SLC75A1, SLC7A4, SLC7A6, SLCO2A1, SLCO3A1, SLF2, SLFN5, SLITRK4, SLITRK6, SLPI, SMAP2, SMDT1, SMG8, SMIM12, SMO, SMOC2, SMYD1, SNAI2, SNCAIP, SNRPD1, SNRPD3, SNRPE, SNRPN, SOD2, SORBS1, SORBS2, SOX5, SP100, SP110, SP140, SP140L, SPACA3, SPARCL1, SPATA31G1, SPATA6, SPDEF, SPI1, SPIN2A, SPIN3, SPOCK3, SPPL2A, SQLE, SRGAP1, SRGN, SRPX, SRSF12, SRSF5, SRSF6, SSBP4, ST13, ST20-MTHFS, ST6GAL1, ST6GALNAC3, STARD10, STAT3, STEAP4, STIM1, STING1, STK10, STK17A, STK17B, STMN1, STX11, SULT1A2, SUPT20H, SUPT3H, SUSD1, SUSD6, SUV39H2, SVBP, SVIL, SYNM, SYNPO, SYNPO2, SYT17, SYTL3, TAB3, TAGAP, TAGLN2, TAGLN3, TAP1, TAP2, TAPBPL, TASP1, TBC1D10C, TBC1D20, TBC1D24, TBCA, TBX4, TCF21, TCIM, TCIRG1, TCL1A, TCP1, TCTN2, TESC, TEX10, TFEB, TFF3, TGFB1, TGIF2, THBD, THBS4, THG1L, THOC3, THRB, TIGAR, TIMM13, TIMM9, TINAGL1, TIPARP, TLE1, TLE2, TLL1, TLN2, TLR3, TM7SF2, TMA16, TMC3, TMC8, TMCC3, TMEFF1, TMEM106A, TMEM141, TMEM160, TMEM38B, TMEM47, TMEM88, TMEM8B, TMEM97, TMPO, TMSB15A, TNC, TNFAIP2, TNFAIP3, TNFAIP6, TNFRSF12A, TNFRSF1A, TNFRSF1B, TNFRSF21, TNFSF13, TNFSF13B, TNS3, TNXB, TOMM20, TOMM5, TOX, TPD52L1, TPH1, TPM2, TPSAB1, TPSB2, TPX2, TRABD2A, TRANK1, TRAPPC4, TRAPPC6A, TRIM24, TRIM32, TRIM36, TRIM59, TRMT10C, TRO, TRPV2, TSEN34, TSPAN11, TSPAN6, TSPYL4, TSTD1, TTC5, TTC7A, TTK, TTLL1, TTR, TTYH2, TUFT1, TUSC3, TXNIP, TXNRD1, TYMP, TYMS, UBA7, UBD, UBE2C, UBE2T, UCK2, UGCG, UGGT2, UGT1A1, UNC5B, UNC5D, UNC93B1, UPK3B, UQCC2, USE1, USP11, USP2, USP54, UXS1, UXT, VAMP5, VASP, VAT1L, VCAN, VDR, VEGFC, VEGFD, VNN1, VOPP1, VPS8, VSIG2, VSIR, VSTM2A, VWA5B1, VWF, WARS1, WDR1, WDR12, WDR27, WFDC1, WHRN, WIF1, WIPF3, WNK4, XPO1, XPR1, YARS2, YBX2, YPEL3, ZAP70, ZBTB10, ZBTB20, ZC3H12A, ZC3H12D, ZC3HAV1, ZDHHC15, ZFHX3, ZGLP1, ZKSCAN1, ZKSCAN7, ZNF121, ZNF135, ZNF140, ZNF189, ZNF217, ZNF253, ZNF280B, ZNF322, ZNF33B, ZNF354C, ZNF362, ZNF385A, ZNF404, ZNF423, ZNF454, ZNF502, ZNF514, ZNF536, ZNF577, ZNF608, ZNF610, ZNF662, ZNF667, ZNF704, ZNF705A, ZNF711, ZNF713, ZNF737, ZNF738, ZNF764, ZNF772, ZNF780A, ZNF804A, ZNF814, ZNF852, ZNF875, ZNF883, ZNF888, ZNFX1, ZSCAN2, ZZEF1, ZZZ3
